Paper: PMC7412435
Gene lists read by software from the paper's tables and supplementary files (Rummagene). Names were converted to human gene symbols, whatever the organism studied; row order is not kept.

Column: Table_1.DOCX-1-CSC_RefGene_Name
Caption: **Supplementary Table 1**  Click here for additional data file
Genes (45): BDNF, NCAM1, CXCL13, MYH7, OBSCN, LIF, TPM3, CMYA5, ACTBL2, C10orf71, PAX3, TNNT3, MYL6B, CXCL14, OSTN, MYOM2, OBSL1, MYH3, CAPZB, HGF, PAX7, VCAM1, CXCL1, CXCL5, FNDC5, CXCL8, NEB, TTN, NFIX, IL10, CORO6, MYBPC2, BAG3, DES, CDH15, TNNT2, IL15, CXCL2, MYL6, MYOM3, MYOF, ACTN2, TPM2, LCAT, TPM1

Column: Table_1.DOCX-2-; Table_1.DOCX-4-1
Caption: **Supplementary Table 1**  Click here for additional data file
Genes (24): IL13, VCAM1, OSTN, CAPZB, CMYA5, MYL6B, MYBPC2, TNNT2, TPM2, MYH11, C10orf71, PAX3, CXCL2, TNNT3, ACTBL2, NCAM1, NEB, MYH4, CXCL8, MYL6, ACTN2, CORO6, MYOF, HGF

Column: Table_1.DOCX-3-UCSC_RefGene_Name
Caption: **Supplementary Table 1**  Click here for additional data file
Genes (28): TTN, MYOF, CORO6, OSTN, CXCL13, VCAM1, CMYA5, MYBPC2, MYH11, CXCL8, FGF21, MYH4, ACTN2, TPM2, CDH15, PAX3, BDNF, OBSCN, MYL6B, C10orf71, MYL6, NEB, NCAM1, CXCL2, HGF, IL13, CAPZB, ACTBL2
